Paper: PMC10870149
Gene lists read by software from the paper's tables and supplementary files (Rummagene). Names were converted to human gene symbols, whatever the organism studied; row order is not kept.

Column: fendo-15-1327378.nxml-Table_1-Gene
Genes (16): CHD8, DNMT3A, EED, EZH2, HDAC4, HDAC8, KAT6B, KDM3B, KDM6A, KMT2A, KMT2D, MECP2, NSD1, SETD2, SPIN4, SUZ12
